Paper: PMC12889152
Source: Rummagene, which extracts columns of genes from supplementary tables. Genes are given as human symbols even where the study used another organism, and not in the table's order.

Column: spectrum.02137-25-s0001.xlsx-Supplementary_Data_1-gene
Genes (351): AADAT ABCB5 ADAM8 ADAMTS15 ADAMTS19 ADAMTS4 ADCYAP1R1 ADGRE2 ADRB1 AGAP2 AGER AIF1L AKAP3 ALAD ALDH1A1 ALDH2 ALG11 ALPK2 AMER2 ANGPTL1 ANKFN1 ANO6 ANXA3 AOC1 AP2B1 APC2 APCDD1 APELA APLF AQP4 AQP9 ARFGEF3 ARIH1 ARSI ASGR1 ASIC2 ASTN1 ATP1A2 ATP2B4 ATP5F1D ATRNL1 BASP1 BCL2A1 BPIFB4 BTC C3orf80 C5orf46 C6 CA12 CAB39L CACNA2D4 CADM2 CASKIN1 CAT CBLN1 CCDC141 CCDC68 CCDC89 CCL11 CCL14 CCL21 CCL3L3 CCL7 CD300E CD72 CD86 CD99L2 CDC42EP4 CDH19 CEMIP CERS1 CGGBP1 CGNL1 CHRD CHRDL1 CHST1 CHST15 CLCN3 CLEC18B CLEC5A CLIP4 CLSTN2 CLTCL1 CMBL CNTFR CNTN1 COBL COCH COL4A3 COL6A3 COL6A6 CPSF1 CRB2 CXCL1 CXCL3 CYP39A1 DCLK1 DENND2A DIAPH2 DIPK2B DKK2 DLL4 DNAH11 DNAH5 DNAH9 DNAJB1 DNAJC16 DNASE1L3 DOC2B DPYSL3 DSC3 DUSP19 DYNLT5 EGLN3 EHF ELOVL2 EMILIN3 ENPP5 ENPP6 ENTPD2 ENTREP1 EPB41L4B EPCIP F10 FAM107A FAM217B FBXO32 FGFBP2 FGL2 FJX1 FLT4 FMN2 FMNL1 FNDC7 FREM1 FRRS1L GATA4 GATA5 GFRA1 GJD3 GLUD2 GNG2 GPHRA GPR35 GPR37 GPR37L1 GPR68 GPR83 GPRC5B GSDMC GXYLT2 HDAC11 HIF1A HIRIP3 HLA-DOA HMGCLL1 HMOX1 HOXD9 HPCAL4 IBSP ICA1L IFNAR2-IL10RB IFT38 IGLL5 IGSF10 IGSF11 INAFM2 INSR ITGAX ITGB2 ITIH5 JUN KBTBD11 KCNA2 KCNC3 KIF5C KIRREL3 KLHL32 KRT222 LEPROTL1 LOC102724428 LPAR1 LRRC20 LYNX1 LYPD6 LYZ LZTS1 MACC1 MAMDC2 MAOA MAP2K6 MAPK13 MASP1 MATN2 MATN3 MCTP1 MEIKIN METTL8 MGAM MIEF2 MLC1 MLYCD MMP14 MORC4 MPV17L MSC MYH14 MYLIP MYOC NAALAD2 NAP1L2 NDRG4 NEK11 NEURL1B NFATC2 NKAIN2 NLRP12 NOTCH3 NOX4 NR2F2 NRARP NT5C1A NUDT10 OTOGL OXTR P2RX1 P2RY1 P2RY14 PALM3 PCDH11X PCDHA13 PCDHGA3 PCSK1 PDE1B PDE4D PDPN PDZRN4 PGBD5 PHYH PI15 PIM1 PIR PKP2 PLA2G5 PLAGL1 PLAU PLCH1 PLEKHA6 PLPP3 PLVAP PNPLA4 PPIF PPIL6 PPP1R9A PRIMA1 PRKG2 PROM1 PRTFDC1 PSAT1 PSME4 PTGER2 PWWP3B PXDNL RAI2 RARRES1 RASSF4 RBM11 RBP7 RGS1 RGS2 RHOU RIMS4 ROBO1 RUNDC3B RYR1 SCG2 SCN2A SCN5A SCN7A SCN9A SDS SFRP1 SGCE SH2B2 SH3RF2 SHC4 SLC11A1 SLC16A10 SLC16A12 SLC19A1 SLC5A10 SLC6A11 SLC6A20 SLCO1C1 SLITRK5 SMIM10L2A SNED1 SNX10 SORCS1 SPINT1 SPNS2 SPP1 SPSB1 ST3GAL3 ST3GAL5 STON2 SV2B SYT12 TASL TBX2 TBX20 TBX5 TDO2 TENM2 TEX15 TF TGM2 TINF2 TLCD4 TLN2 TMEM132D TMEM158 TMEM178A TMEM185A TMEM38A TMOD1 TMX4 TNFRSF4 TPO TPPP TREML1 TRHDE TRIM13 TRMT9B TRPM3 TTYH1 TYRO3 UBXN10 UPF3A VAT1L VMO1 VMP1 VWA5B2 WDR17 WEE1 WLS ZDHHC11 ZDHHC11B ZNF382 ZNF763 ZSWIM4

Column: spectrum.02137-25-s0001.xlsx-Supplementary_Data_1-SYMBOL
Genes (351): AADAT ABCB5 ADAM8 ADAMTS15 ADAMTS19 ADAMTS4 ADCYAP1R1 ADGRE2 ADRB1 AGAP2 AGER AIF1L AKAP3 ALAD ALDH1A1 ALDH2 ALG11 ALPK2 AMER2 ANGPTL1 ANKFN1 ANO6 ANXA3 AOC1 AP2B1 APC2 APCDD1 APELA APLF AQP4 AQP9 ARFGEF3 ARIH1 ARSI ASGR1 ASIC2 ASTN1 ATP1A2 ATP2B4 ATP5F1D ATRNL1 BASP1 BCL2A1 BPIFB4 BTC C3orf80 C5orf46 C6 CA12 CAB39L CACNA2D4 CADM2 CASKIN1 CAT CBLN1 CCDC141 CCDC68 CCDC89 CCL11 CCL14 CCL21 CCL3L1 CCL7 CD300E CD72 CD86 CD99L2 CDC42EP4 CDH19 CEMIP CERS1 CGGBP1 CGNL1 CHRD CHRDL1 CHST1 CHST15 CLCN3 CLEC18B CLEC5A CLIP4 CLSTN2 CLTCL1 CMBL CNTFR CNTN1 COBL COCH COL4A3 COL6A3 COL6A6 CPSF1 CRB2 CXCL1 CXCL3 CYP39A1 DCLK1 DENND2A DIAPH2 DIPK2B DKK2 DLL4 DNAH11 DNAH5 DNAH9 DNAJB1 DNAJC16 DNASE1L3 DOC2B DPYSL3 DSC3 DUSP19 DYNLT5 EGLN3 EHF ELOVL2 EMILIN3 ENPP5 ENPP6 ENTPD2 ENTREP1 EPB41L4B EPCIP F10 FAM107A FAM217B FBXO32 FGFBP2 FGL2 FJX1 FLT4 FMN2 FMNL1 FNDC7 FREM1 FRRS1L GATA4 GATA5 GFRA1 GJD3 GLUD2 GNG2 GPHRA GPR35 GPR37 GPR37L1 GPR68 GPR83 GPRC5B GSDMC GXYLT2 HDAC11 HIF1A HIRIP3 HLA-DOA HMGCLL1 HMOX1 HOXD9 HPCAL4 IBSP ICA1L IFT38 IGLL5 IGSF10 IGSF11 INAFM2 INSR ITGAX ITGB2 ITIH5 JUN KBTBD11 KCNA2 KCNC3 KIF5C KIRREL3 KLHL32 KRT222 LEPROTL1 LOC102724428 LPAR1 LRRC20 LYNX1 LYPD6 LYZ LZTS1 MACC1 MAMDC2 MAOA MAP2K6 MAPK13 MASP1 MATN2 MATN3 MCTP1 MEIKIN METTL8 MGAM MIEF2 MLC1 MLYCD MMP14 MORC4 MPV17L MSC MYH14 MYLIP MYOC NAALAD2 NAP1L2 NDRG4 NEK11 NEURL1B NFATC2 NKAIN2 NLRP12 NOTCH3 NOX4 NR2F2 NRARP NT5C1A NUDT10 OTOGL OXTR P2RX1 P2RY1 P2RY14 PALM3 PCDH11X PCDHA13 PCDHGA3 PCSK1 PDE1B PDE4D PDPN PDZRN4 PGBD5 PHYH PI15 PIM1 PIR PKP2 PLA2G5 PLAGL1 PLAU PLCH1 PLEKHA6 PLPP3 PLVAP PNPLA4 PPIF PPIL6 PPP1R9A PRIMA1 PRKG2 PROM1 PRTFDC1 PSAT1 PSME4 PTGER2 PWWP3B PXDNL RAI2 RARRES1 RASSF4 RBM11 RBP7 RFLNA RGS1 RGS2 RHOU RIMS4 ROBO1 RUNDC3B RYR1 SCG2 SCN2A SCN5A SCN7A SCN9A SDS SFRP1 SGCE SH2B2 SH3RF2 SHC4 SLC11A1 SLC16A10 SLC16A12 SLC19A1 SLC5A10 SLC6A11 SLC6A20 SLCO1C1 SLITRK5 SMIM10L2A SNED1 SNX10 SORCS1 SPINT1 SPNS2 SPP1 SPSB1 ST3GAL3 ST3GAL5 STON2 SV2B SYT12 TASL TBX2 TBX20 TBX5 TDO2 TENM2 TEX15 TF TGM2 TINF2 TLCD4 TLN2 TMEM132D TMEM158 TMEM178A TMEM185A TMEM38A TMOD1 TMX4 TNFRSF4 TPO TPPP TREML1 TRHDE TRIM13 TRMT9B TRPM3 TTYH1 TYRO3 UBXN10 UPF3A VAT1L VMO1 VMP1 VWA5B2 WDR17 WEE1 WLS ZDHHC11 ZDHHC11B ZNF382 ZNF763 ZSWIM4
